Source: Rummagene, which extracts columns of genes from supplementary tables. Genes are given as human symbols even where the study used another organism, and not in the table's order.

Genes (1523): AADAC, ABCB8, ABCC5, ABCD1, ABCD3, ABHD4, ACKR2, ACKR4, ACLY, ACOT2, ACOT7, ACSL6, ACTA1, ACTG1, ACTR3B, ACVR1, ACVRL1, ADA2, ADAM17, ADAMTS1, ADAMTS10, ADAMTS14, ADCY3, ADGRB2, ADGRE1, ADGRL3, ADGRV1, ADH5, ADH7, ADHFE1, ADI1, ADNP, ADPGK, ADPRH, AFF1, AGBL5, AGFG1, AHNAK, AHNAK2, AK9, AKIRIN1, AKR1A1, AKT1S1, ALDH4A1, ALG10B, ALOX12B, ALPK1, ALX1, ANKAR, ANKLE1, ANKRD10, ANKRD30BL, ANKRD45, ANO7, ANO8, ANXA11, ANXA13, AOPEP, AP1S1, AP3D1, AP4E1, APBB1, APCDD1L, APLP1, APMAP, APOL3, APP, AQP5, ARFGEF1, ARHGAP1, ARHGAP18, ARHGAP22, ARHGDIA, ARID1B, ARID5A, ARL4D, ARMC6, ARMC7, ARMCX5-GPRASP2, ARPC2, ARVCF, ASAH2B, ASAP3, ASB1, ASCL5, ASF1B, ASIC2, ASMTL, ATG4D, ATP13A1, ATP2B1, ATP5F1B, ATP6V1G3, ATP8B4, ATRAID, ATRIP, ATRX, AURKAIP1, AVL9, AVPR2, B4GALT7, BACH1, BAD, BAG4, BARD1, BATF, BAZ2B, BCAT1, BCL2L12, BCL2L14, BCLAF1, BCLAF1P2, BCOR, BDKRB2, BEX5, BICC1, BICDL1, BIRC6, BLACAT1, BLOC1S4, BMP10, BMP4, BMPR1A, BNIP3, BOP1, BPIFB4, BPTF, BRAF, BRICD5, BSPRY, BST1, BTBD18, BTG3, BTK, BTN3A1, BTNL9, C10orf67, C11orf42, C11orf98, C12orf56, C19orf44, C19orf53, C1QBP, C1QTNF6, C1orf174, C1orf226, C1orf52, C1orf53, C22orf23, C2orf72, C5, C6orf120, C8orf88, C9orf78, CA7, CACNB2, CADPS, CALCOCO1, CAMK2N1, CAND2, CAPZB, CARD10, CARD9, CARF, CARNMT1, CARNS1, CASC3, CASKIN2, CASP1, CASP12, CASQ1, CASZ1, CAVIN3, CBL, CBLL1, CBR3, CCDC121, CCDC15, CCDC159, CCDC170, CCDC180, CCDC24, CCDC28B, CCDC86, CCDC92, CCDC93, CCDC9B, CCL3L1, CCM2, CCN4, CCNB1IP1, CCNJ, CCNYL1, CCR7, CCRL2, CD19, CD2, CD300E, CD36, CD37, CD53, CD58, CD59, CD81, CD86, CDC20, CDC20B, CDC45, CDCA7, CDH10, CDH11, CDK8, CDKL2, CDKN2AIP, CDRT4, CEND1, CENPE, CENPM, CENPVL3, CENPX, CEP120, CEP170, CEP70, CEP97, CFAP91, CFH, CGN, CHCHD1, CHD2, CHD6, CHEK2, CHORDC1, CHRNA5, CHRNB2, CHST7, CIAO2B, CIDEB, CILK1, CILP2, CIMIP1, CLCC1, CLEC10A, CLEC11A, CLEC12A, CLIP4, CLMP, CLPB, CLTB, CMTM4, CMTR1, CNBP, CNDP2, CNOT3, CNTLN, COL10A1, COL15A1, COL18A1, COL23A1, COL6A1, COLGALT1, COMMD9, COPE, COPS7A, COPS7B, COPS9, COQ4, COX7A2L, COXFA4L3, CPD, CPEB2, CPEB4, CPN1, CPNE1, CPS1, CPSF3, CPSF6, CPTP, CRADD, CRAMP1, CRBN, CREBBP, CREBRF, CREG2, CRYZL1, CSAG2, CSAG3, CSDE1, CSF1, CSF2RA, CSMD3, CSRNP3, CSRP1, CST3, CSTF2, CTBS, CTDSP1, CTPS2, CTSG, CTSH, CTSL, CTU1, CXCL11, CYBRD1, CYP26B1, CYP27A1, CYP2S1, CYP4V2, CYRIA, CYTH4, CYTL1, DBF4B, DBNDD2, DCAF12L1, DCAF4, DCDC2, DCDC2B, DCUN1D5, DCX, DDHD1, DDIT4, DDR2, DDTL, DDX21, DDX25, DDX28, DDX3X, DDX59, DECR1, DENND2B, DENND3, DESI2, DGCR8, DGKE, DGKQ, DHFR, DHRS1, DHRS2, DHX16, DHX32, DHX33, DHX38, DHX57, DHX58, DLG3, DLG5, DLX1, DLX4, DMPK, DMRT1, DMRT2, DMTF1, DNAAF11, DNAJB12, DNAJC10, DNAJC12, DNAJC2, DNAJC8, DNHD1, DNM1, DNMT3B, DOC2B, DOCK4, DOCK5, DOCK7, DOK5, DPEP2, DPF3, DPP4, DPY19L3, DRAM1, DRC10, DSTYK, DTNBP1, DTX1, DUSP19, DUSP3, DUSP9, DZANK1, E2F4, ECHDC2, ECM2, ECRG4, EDC3, EFCAB11, EFCAB13, EFHD2, EFNA4, EFS, EGLN2, EHBP1L1, EIF1B, EIF2S1, EIF4A3, EIF5, EIF5A, ELANE, ELAVL3, ELP5, EML6, EMSY, ENTPD6, ENTREP1, ENTREP3, EPC1, EPM2A, EPN2, EPOR, ERCC1, ERCC5, ERCC6L2, ERG28, ERGIC1, ERP44, ERV3-1, ESCO2, ESPL1, ESR1, ETS1, ETV3L, EVA1A, EVI2B, EVI5, EXOC6, EXOSC7, FAM110A, FAM117A, FAM167B, FAM171A1, FAM177A1, FAM209B, FAM20A, FAM20B, FAM222A, FAM3C, FAM43A, FAM53C, FAN1, FANCD2, FANCM, FASTKD4, FATE1, FAXC, FAXDC2, FBN3, FBXL15, FBXO11, FBXO21, FBXO32, FCER1A, FCN1, FDCSP, FEM1B, FGF5, FGF7, FGFR1, FGFRL1, FHDC1, FIG4, FIGNL2, FKBP1B, FKBP8, FLOT1, FLOT2, FLT3LG, FMC1, FMNL1, FMO4, FMO5, FNTB, FOSL1, FOXJ2, FOXK2, FOXL1, FOXN3, FOXO4, FOXO6, FOXP2, FOXP3, FPGT, FPGT-TNNI3K, FRAS1, FRMD4A, FRMPD1, FSTL5, FUCA1, FXYD1, FYCO1, G6PC3, GABBR1, GABRB1, GAL, GALC, GALNT15, GALNT16, GALNT6, GAPVD1, GARNL3, GART, GBP2, GCC2, GDF15, GEMIN4, GEMIN6, GET4, GFM2, GGCT, GGCX, GGT5, GIMAP8, GINS3, GIPC3, GLA, GLCCI1, GLRX3, GNA15, GNG10, GNG8, GNL3, GNPNAT1, GNS, GOLGA7B, GOLGA8O, GOLM1, GOPC, GPATCH2, GPR158, GPR18, GPR21, GPR34, GPR75-ASB3, GPRASP1, GPS2, GPSM1, GPX5, GPX7, GRAMD2A, GRM8, GRP, GSDMA, GSS, GSTP1, GTF2A1L, GTF2E2, GTF2I, GTF3C5, GTPBP4, GUK1, GYPE, GZF1, H2BW1, H3-3B, H6PD, HADHA, HAMP, HAUS6, HCK, HCRTR2, HDAC10, HERPUD1, HES4, HEY2, HGF, HID1, HIGD2A, HLA-B, HLA-DMA, HLA-DQB1, HLA-DRB1, HLX, HMGA2, HMGB3, HMGN3, HMGN5, HNF4G, HNRNPA1, HNRNPA2B1, HNRNPAB, HNRNPM, HOGA1, HOOK2, HOXA1, HOXB5, HS6ST3, HSF1, HSP90AB1, HSPA2, HSPA8, HSPG2, HTRA3, HUWE1, HYCC2, ICA1, ICAM2, ID4, IDH1, IDH3A, IDNK, IDUA, IER3IP1, IFFO2, IFITM10, IFNAR1, IFNGR2, IFT38, IFT81, IFTAP, IGFBP7, IGLL5, IKBIP, IKBKB, IKZF1, IL11, IL17RC, IL18, IL20, IL27, IL2RG, ILDR2, INPP5B, INTS11, INTS4, IRF3, IRF8, ITGA10, ITGA2, ITGA7, ITGAD, ITGAE, ITGAL, ITGB1, ITGB3, ITPRIP, ITPRIPL1, IVNS1ABP, JCHAIN, JKAMP, JMJD1C, JMY, JUNB, KANK2, KAZN, KCNC3, KCNJ12, KCNMB1, KCNMB4, KCTD15, KCTD9, KDM6A, KHK, KHNYN, KIAA1328, KIAA1549L, KIAA2013, KIF15, KIF2C, KIF5C, KIFC2, KLF14, KLHDC2, KLHL10, KLHL18, KLHL20, KLHL23, KLHL30, KLHL38, KMT2B, KMT2C, KMT2D, KMT5A, KNSTRN, KNTC1, KPTN, KRT10, KRTAP5-5, L2HGDH, LAMA2, LAMA3, LAMA5, LAPTM5, LARGE1, LASP1, LAYN, LCOR, LDB3, LEMD1, LENG8, LENG9, LEO1, LEPROTL1, LETM1, LEUTX, LFNG, LGI4, LILRA2, LILRB1, LILRB3, LIPA, LMF2, LMO1, LPA, LPAR1, LPAR3, LRP1B, LRP4, LRRC2, LRRC23, LRRC25, LRRC36, LRRC63, LRRC8B, LRRC8D, LRRCC1, LRTOMT, LSG1, LSM10, LSMEM2, LST1, LTC4S, LYAR, LYL1, LYN, LYRM1, MAGI3, MALSU1, MAML3, MAMLD1, MAN2B1, MAP2K3, MAP4K4, MAP4K5, MAPDA, MAPK7, MAPKBP1, MAPT, MARK3, MATCAP2, MBNL2, MCAT, MCPH1, MDC1, MDGA2, MDH1B, MED1, MED11, MED14, MED19, MED9, METTL14, METTL9, MEX3D, MFAP2, MIEF1, MIEF2, MIER3, MIF4GD, MIP, MMD2, MMGT1, MMP15, MMRN2, MMS22L, MNMIP1, MOAP1, MOGS, MPDU1, MPEG1, MPHOSPH10, MPL, MPP7, MPPE1, MPPED2, MRE11, MRI1, MRPL10, MRPL15, MRPL41, MRPL47, MS4A14, MSANTD4, MSH6, MSL3, MT-ND4, MT1G, MTA2, MTCL1, MTFP1, MTFR1L, MTMR11, MTMR6, MTNR1A, MTPN, MTREX, MTTP, MTX2, MTX3, MVD, MVK, MXRA5, MYH11, MYL9, MYLK2, MYO15A, MYOM1, N4BP2L1, NAA60, NADSYN1, NAPEPLD, NAT14, NAT16, NCAPH, NCOA2, NCR3LG1, NDRG2, NDUFA2, NDUFA8, NDUFV3, NEU2, NFATC2IP, NFE2L2, NFE2L3, NFKBIA, NFKBIZ, NHSL2, NINJ1, NIPAL4, NKG7, NKTR, NKX2-6, NKX6-1, NLRP1, NME1, NME1-NME2, NME3, NMRAL1, NMRK1, NOB1, NOC3L, NOC4L, NOL11, NOM1, NOP2, NPEPL1, NPFFR1, NPFFR2, NPHS2, NPM2, NQO2, NRK, NRROS, NT5DC1, NT5M, NUCLEOLIN, NUDT14, NUDT16L1, NUDT7, NUP188, NUP205, NUPR1, NXF1, NXPE1, OAZ2, OBSL1, ODF2L, OGA, OPA1, OR51B5, OR5K2, OR7A5, OR7C1, OR8D1, ORAI2, OSBPL3, OTOR, OTUD1, OTUD6B, OTUD7B, P3H1, P4HB, PALM2AKAP2, PANO1, PARD3B, PARP9, PBDC1, PCCB, PCDH10, PCDH12, PCDHA1, PCDHB3, PCDHGB6, PCNA, PCOLCE2, PCP4, PDCD7, PDE3B, PDF, PDLIM5, PDLIM7, PDP2, PEBP1, PEPD, PER3, PES1, PEX11G, PEX13, PF4, PFDN6, PGBD5, PGM3, PGPEP1L, PHF1, PHF2, PHF5A, PHF6, PHIP, PHLPP1, PHLPP2, PHYHIPL, PIAS1, PIAS2, PIGH, PIGL, PIGO, PIGW, PIK3CA, PILRA, PITPNC1, PKD2, PLA2G12B, PLA2G15, PLAG1, PLAUR, PLCB4, PLCG2, PLEKHA1, PLEKHG2, PLEKHG3, PLEKHG5, PLEKHH3, PLEKHM2, PLEKHO2, PLET1, PLN, PLPP5, PLPPR5, PLSCR2, PLVAP, PNRC1, POFUT2, POLD3, POLD4, POLH, POLI, POLK, POLR1A, POLR1H, POLR2G, POLR2J, POM121C, POM121L2, POMGNT2, POSTN, POTEJ, POU2AF3, POU6F2, PPFIA1, PPFIA4, PPIG, PPIP5K1, PPME1, PPP1CA, PPP1R12B, PPP1R12C, PPP1R13L, PPP1R14A, PPP1R16B, PPP1R7, PPP2CB, PPP4C, PPP6R1, PRAC2, PRAP1, PRDM10, PRDX5, PRDX6, PREP, PRICKLE1, PRKN, PRMT9, PROB1, PROKR1, PRORP, PRPF3, PRPS2, PRR13, PRR29, PRR3, PRR5L, PRSS27, PRTG, PRUNE2, PSEN1, PSMA7, PSMB4, PSMC3IP, PSMD14, PSPH, PTAFR, PTCHD1, PTCRA, PTGER2, PTH2R, PTPRJ, PTX3, PURA, PURG, PUS7, R3HDM4, RAB23, RAB27A, RAB40AL, RAB9B, RABGGTA, RACGAP1, RAD23A, RAD51AP1, RAD54L, RADX, RAG1, RALYL, RAMP1, RAMP2, RANBP2, RAP1A, RASGRP1, RASIP1, RASL10B, RASL11A, RASSF4, RASSF8, RAVER2, RB1CC1, RBBP8, RBL1, RBM38, RBM43, RBPMS, RCAN3, RCC2, RCOR1, RDH5, RDM1, RELL1, RELL2, RELT, RFC1, RFFL, RFT1, RFX2, RHBDL3, RHOA, RHOG, RIBC1, RIIAD1, RIMKLA, RIN2, RIPK2, RNASE2, RND1, RNF115, RNF144A, RNF149, RNF181, RNF217, RNF227, RNF24, RNF40, RNF7, RNMT, ROBO2, ROMO1, ROR1, RPE65, RPGRIP1, RPL14, RPL37, RPL6, RPL7L1, RPLP0, RPLP1, RPS14, RPS17, RPS2, RPS6KA2, RPS7, RPS9, RPUSD1, RRAS2, RRN3, RRP15, RSBN1L, RSKR, RSPH3, RSPO3, RTF1, RUBCN, RUNDC1, RUSC2, S1PR2, SAP30BP, SAP30L, SASS6, SATB1, SCAND3, SCFD1, SCG5, SCGB2B2, SCIN, SCN5A, SCO1, SCP2, SCRG1, SCRN1, SCRN3, SDE2, SEC14L1, SEC22C, SEC61B, SECTM1, SELENBP1, SELENOS, SELP, SEMA3A, SEMA4D, SEPHS2, SERF2, SERINC2, SERINC4, SERP1, SERPINE1, SERPINF2, SERPING1, SERTAD4, SETD2, SF3B5, SFI1, SFRP5, SFXN1, SGCA, SGPL1, SH2B1, SH2D3A, SH3BP4, SH3GL1, SH3TC2, SHC4, SHISA5, SHLD1, SHROOM3, SIGIRR, SIRAL1, SIRPA, SIRPB1, SIX2, SKAP1, SLA2, SLC10A5, SLC13A5, SLC22A4, SLC23A2, SLC24A3, SLC25A12, SLC25A17, SLC25A21, SLC25A3, SLC25A6, SLC26A2, SLC2A9, SLC31A1, SLC33A2, SLC34A3, SLC35B3, SLC35F5, SLC36A4, SLC38A6, SLC47A1, SLC49A3, SLC4A11, SLC51B, SLC6A17, SLC71A1, SLC7A8, SLC8A1, SLCO2B1, SLCO4A1, SLFN11, SLFNL1, SLMAP, SMAD4, SMARCA2, SMARCC1, SMG8, SMIM24, SMOC2, SMPD1, SMPD2, SMTNL2, SNAI2, SNAP23, SNIP1, SNRPC, SNX1, SNX5, SOD3, SORBS2, SOWAHB, SOX18, SP4, SPAG9, SPANXB1, SPATA25, SPATA31D1, SPCS2, SPDYE2, SPG7, SPINT1, SPINT4, SPRY2, SPRY4, SRD5A1, SRD5A3, SRFBP1, SRGAP1, SRSF3, SSBP2, SSNA1, SSR3, SSR4, ST6GAL1, STAC2, STAM2, STAT5B, STC1, STEAP1B, STK39, STMN1, STON1, STOX1, STPG1, STRA6, STT3B, STX12, STX5, STXBP3, STYX, SUDS3, SULF2, SULT1C4, SUN2, SUPT16H, SUPT20HL1, SUPT20HL2, SURF4, SUZ12, SVIL, SYNGAP1, SYNPR, SYT11, SZRD1, TAC1, TACR1, TAF2, TAGLN, TAMALIN, TAX1BP1, TBATA, TBC1D1, TBC1D10A, TBC1D10C, TBC1D3B, TBC1D3L, TBCA, TBL1X, TBL2, TBX5, TCAIM, TCEAL2, TCF12, TCF19, TCIM, TCTN1, TDG, TEAD3, TEDC2, TEDDM1, TENT4B, TESMIN, TFB2M, TFDP2, TFEB, TFG, TGIF2, TGM4, TGS1, THEMIS2, THOC2, THSD4, THTPA, TIA1, TIMM8A, TKT, TLCD4-RWDD3, TLCD5, TLL2, TLR2, TLR4, TM9SF3, TMA7, TMC6, TMCC1, TMCO4, TMED10, TMEM106B, TMEM119, TMEM127, TMEM129, TMEM130, TMEM160, TMEM167A, TMEM200B, TMEM203, TMEM222, TMEM231, TMEM238, TMEM37, TMEM44, TMEM62, TMEM63C, TMEM74, TMEM82, TMPPE, TMSB10, TMX4, TNC, TNFAIP6, TNFRSF10D, TNFRSF12A, TNFRSF1A, TNFRSF1B, TNNT3, TNPO2, TNPO3, TNRC6B, TOM1L2, TONSL, TOP1, TOR1A, TOR1AIP1, TP53I13, TP53I3, TPBG, TPBGL, TPM2, TPMT, TPRN, TRA2B, TRAF5, TRAPPC8, TRIB2, TRIM27, TRIM33, TRIM34, TRIM35, TRIM46, TRIM50, TRIM69, TRIM73, TRIP11, TRIP13, TRMT1L, TRMU, TRNT1, TRPC4AP, TRPM7, TRRAP, TSEN2, TSNAX, TSSK6, TSTD1, TTC28, TTC4, TTLL12, TUBGCP2, TUBGCP5, TUFM, TULP4, TWF2, TXNDC9, TYROBP, UBALD1, UBC, UBE2D4, UBE2M, UBE2S, UBR3, UCHL5, UCMA, UFM1, UFSP1, UGT3A1, UHRF1, ULK1, ULK2, URB2, USP2, USP50, USP8, UTP4, VAC14, VAT1, VEPH1, VIRMA, VN1R1, VPS37B, VPS4A, VPS53, VPS8, VPS9D1, VWA1, VWA7, VWDE, WARS1, WBP1L, WBP2, WDR13, WDR17, WDR26, WDR31, WDR36, WDR43, WDR44, WDR74, WDR89, WIZ, WNK1, WNT11, WNT16, WNT5A, WWC2, XPC, XPO4, YIF1B, YPEL2, YRDC, ZBTB33, ZBTB34, ZBTB40, ZBTB47, ZBTB5, ZC3H18, ZDBF2, ZDHHC16, ZDHHC22, ZDHHC23, ZDHHC6, ZFAND5, ZFHX4, ZFP2, ZFP28, ZFP62, ZIC1, ZKSCAN5, ZNF106, ZNF107, ZNF117, ZNF136, ZNF143, ZNF169, ZNF174, ZNF185, ZNF23, ZNF233, ZNF235, ZNF248, ZNF257, ZNF286A, ZNF304, ZNF324, ZNF362, ZNF433, ZNF438, ZNF451, ZNF470, ZNF474, ZNF529, ZNF543, ZNF554, ZNF570, ZNF585B, ZNF593, ZNF594, ZNF596, ZNF625, ZNF627, ZNF639, ZNF641, ZNF653, ZNF662, ZNF671, ZNF684, ZNF697, ZNF7, ZNF713, ZNF749, ZNF8, ZNF844, ZNF860, ZNF878, ZNF891, ZNHIT3, ZRANB2, ZSCAN23, ZSCAN31, ZXDC
Column: aging-14-203807-s003.xlsx-Sheet1-Unnamed_5
Caption: m6A modification clusters using the “limma” package and took the intersection (Figure 5A and **Supplementary Table 4**)

Genes (1534): AASDHPPT, ABCA1, ABCF2, ABCF3, ABCG1, ABHD14A-ACY1, ABHD8, ABR, ABT1, ABTB1, ACADSB, ACAT1, ACBD3, ACCS, ACER2, ACIN1, ACOT11, ACRBP, ACTR2, ACYP1, ADA2, ADAM10, ADAM8, ADAMTS8, ADAT1, ADCY5, ADGRB2, ADGRE1, ADGRG5, ADGRL3, ADHFE1, ADK, ADNP, ADNP2, ADO, AGBL2, AGK, AGO3, AGPAT2, AGTRAP, AHCY, AHDC1, AKAP19, AKAP5, AKAP6, AKAP9, AKR1B1, AKTIP, ALDH1A2, ALG11, ALMS1, ALOX12, ALOX5AP, ALX4, AMMECR1L, AMOTL1, ANKRA2, ANKRD33, ANKRD34A, ANKS1B, ANO5, AOAH, AP1B1, AP2M1, AP3B2, APEX2, AR, ARAP2, AREG, ARFIP2, ARFRP1, ARHGAP22, ARHGAP33, ARHGAP44, ARHGAP5, ARHGEF10L, ARHGEF15, ARHGEF25, ARHGEF26, ARHGEF37, ARID1B, ARID4B, ARID5A, ARL10, ARL17A, ARL2, ARL5B, ARL8A, ARPC1B, ARPC3, ARPC4, ARPIN, ARTN, ASB3, ASH2L, ASPA, ASPHD2, ASTL, ASTN1, ASXL1, ATG10, ATG101, ATG16L1, ATG4B, ATG7, ATG9B, ATL1, ATP13A1, ATP2B1, ATP6V0A1, ATP6V0C, ATP6V1B2, ATXN2, AURKB, AURKC, AVL9, AZIN1, B3GALT6, B3GALT9, B3GNT8, B3GNT9, B4GALT7, BACC1, BAG2, BATF, BBX, BCAN, BCL2L10, BCL7C, BEND3, BFSP1, BID, BIRC5, BLACAT1, BLM, BLMH, BLZF1, BMF, BMP1, BMS1, BOC, BRD4, BRMS1, BTF3L4, BTN1A1, BTN2A1, BTRC, BUB1, BUD31, BZW1, C17orf75, C1RL, C1S, C1orf226, C22orf39, C2orf92, C3AR1, C3orf70, C6orf120, C6orf58, CA10, CA2, CA8, CACNA1H, CACNA2D1, CACUL1, CAD, CALCOCO1, CALHM2, CAMK2A, CAMTA1, CAPN3, CAPN6, CAPS, CARNS1, CASS4, CATSPER1, CATSPER2, CAV2, CBARP, CBR3, CBX2, CBX7, CC2D1A, CCDC107, CCDC137, CCDC142, CCDC152, CCDC170, CCDC43, CCDC50, CCDC71L, CCDC77, CCDC81, CCDC85C, CCL4, CCL4L2, CCL5, CCNI, CCNJL, CCNP, CCNT2, CCP110, CCR2, CCT2, CD14, CD248, CD300C, CD4, CD40LG, CD46, CD7, CD72, CD96, CDC123, CDC25B, CDC42BPA, CDC42EP5, CDH24, CDIN1, CDK8, CDKL3, CDKN2D, CDT1, CENPA, CENPO, CENPS-CORT, CENPVL3, CEP170, CEP170B, CEP68, CES3, CFAP418, CFAP65, CFAP95, CFI, CFLAR, CGB2, CGNL1, CHCHD2, CHD1, CHIC1, CHKA, CHMP2A, CHPF2, CHRDL1, CHRM2, CHRNB4, CHST13, CIAPIN1, CILP2, CINP, CKB, CLDN10, CLEC11A, CLEC4D, CLEC4G, CLEC5A, CLHC1, CLIC1, CLIP3, CLMP, CLN8, CLPX, CLTB, CLYBL, CMKLR2, CNIH1, CNN2, CNNM1, CNOT2, CNOT8, CNTLN, CNTNAP3B, CNTRL, COIL, COL11A2, COPZ2, COQ7, COX7A1, CPNE1, CPSF2, CPSF4, CPSF6, CRAMP1, CRH, CRTC3, CRYAB, CRYBB1, CRYBG1, CSAG1, CSAG2, CSNK1E, CSRP2, CST2, CST7, CT45A10, CT45A5, CTBP1, CTHRC1, CTNNBIP1, CTNND1, CTSG, CUEDC2, CUL4B, CXCL16, CXCL5, CXorf66, CYB5R5, CYBA, CYGB, CYP26A1, CYP27C1, CYP4F12, CYP51A1, CYTH1, CYTH4, CYYR1, DAAM1, DAB1, DAB2, DCAF8, DCAKD, DCBLD1, DCBLD2, DCLK1, DCP2, DDX27, DDX31, DDX46, DDX56, DEDD, DEF6, DEFB109B, DEFB126, DENND4C, DENND5B, DENR, DEPDC5, DGCR6, DGKH, DGKZ, DHRS4, DHX36, DHX40, DIRAS1, DIRAS3, DLK2, DMPK, DNAI7, DNAJB13, DNAJB14, DNAJB6, DNAJC27, DNAJC6, DNAJC7, DNAJC9, DOC2A, DOCK10, DOCK3, DOHH, DOLPP1, DORIP1, DOT1L, DPP4, DPP8, DPT, DPY19L3, DPY19L4, DRC9, DSG2, DSTNP4, DTX2, DTYMK, DUS1L, DUSP1, DUSP11, DUSP23, DUSP26, DUSP4, DUSP8, DYNC1LI1, DYRK1A, DYSF, DZIP1L, E2F1, ECE2, ECT2, EDC3, EDF1, EDN3, EEF1AKMT2, EFCAB5, EFCAB6, EFEMP1, EFHC2, EFNA2, EFR3A, EGFR, EHBP1L1, EID2B, EIF2B5, EIF3F, EIF4A3, ELAC2, ELANE, ELOA2, EMC2, EN2, ENOPH1, ENOX2, EPAS1, EPHA2, EPPK1, EPX, ERCC6L, ERGIC3, ERMP1, ESR1, ETV5, EXD2, EXOC7, EXOC8, EXOSC10, EYS, F10, FAF1, FAM167A, FAM167B, FAM177B, FAM184A, FAM186B, FAM199X, FAM229A, FAM24B, FAM32A, FAM3B, FAM43A, FAM86B2, FANCA, FANCE, FANCF, FARP2, FASTK, FASTKD2, FBN2, FBP1, FBXL14, FBXO21, FBXO32, FBXW8, FCGR1A, FCGR3A, FCN3, FETUB, FFAR4, FGD6, FGF22, FGF7, FIGNL2, FILIP1, FILIP1L, FKBP10, FKBP1C, FKBP7, FLCN, FLNA, FLOT1, FLOT2, FLT3LG, FLVCR2, FNDC10, FOSL1, FOXG1, FPGS, FSCN2, FSCN3, FTCDNL1, FUT9, FZD2, G6PC3, GABBR1, GABPB2, GAL, GAR1, GAS6, GASK1B, GATA6, GATAD2B, GATM, GCH1, GDF9, GET3, GFM1, GFM2, GFOD2, GFPT1, GFPT2, GGH, GGT5, GID4, GIGYF2, GJA4, GM2A, GMEB2, GMFG, GMIP, GMPS, GNAI3, GNAO1, GNB5, GNG10, GNPTAB, GNRH1, GOLGA6L10, GOLGA8F, GOLGA8H, GOLGA8K, GOLGA8M, GOLM1, GOLM2, GORASP2, GOSR1, GPALPP1, GPATCH1, GPC6, GPR107, GPR173, GPR183, GPR34, GPR37, GPR39, GPR82, GPR85, GPRASP2, GPS2, GPX3, GPX7, GPX8, GRHL1, GRIN3A, GRINA, GRM1, GRN, GRPEL1, GTF2IRD1, GTF2IRD2B, GTPBP1, GTSE1, GULP1, GUSB, GYG1, GYPC, GZMA, GZMK, H2BC1, H2BC13, H2BC5, H3C13, H3C7, H6PD, HAPSTR1, HASPIN, HAUS5, HAUS6, HBEGF, HCN3, HDGFL3, HEATR3, HEBP1, HECTD2, HELQ, HEPH, HGF, HGH1, HIPK2, HIPK4, HLA-A, HLA-B, HLA-DPA1, HLA-E, HLCS, HMCN2, HMGCLL1, HMGN1, HMGN4, HMGXB4, HNMT, HNRNPR, HOMER1, HOXA4, HOXC12, HOXD13, HPGDS, HRNR, HS3ST3A1, HSBP1, HSCB, HSD3B7, HSPB8, HSPE1, HSPH1, HTR6, HYAL2, HYLS1, ICAM2, IDNK, IER5, IFI30, IFITM2, IFNAR2, IFNGR1, IFT54, IFT70A, IGF1R, IGF2BP3, IGSF22, IGSF5, IGSF9B, IKBKB, IL15, IL15RA, IL17B, IL24, IL33, IL33R, IL3RA, IL4R, IL7, IMPACT, INAFM1, INPP5D, INTS15, INVS, IPO4, IRF7, IRX1, ISCU, ISG15, ISLR2, ITCH, ITGAM, ITGB1BP2, IZUMO2, JADE1, JAKMIP1, JPT2, JRK, KANK2, KANSL1L, KANTR, KAT6A, KAT7, KBTBD3, KBTBD7, KCNA5, KCNB1, KCNE4, KCNJ12, KCNK10, KCNK18, KCNN1, KCTD4, KDELR2, KHK, KIAA0319L, KIAA1755, KIAA1958, KICS2, KIF13A, KIF14, KIFC2, KIR2DL4, KLF9, KLHDC1, KLHL10, KLHL22, KLHL28, KLRC2, KMT2A, KMT2E, KNSTRN, KPNA4, KRTAP19-8, KRTAP21-1, KRTAP5-1, LAG3, LAIR1, LAMA1, LAMA3, LAMC2, LAMP2, LAMTOR3, LAMTOR4, LANCL2, LBR, LCE2A, LCN9, LCORL, LCP2, LDLRAD3, LECT2, LEPROT, LGALS2, LHX4, LILRA2, LILRA6, LILRB5, LIMS2, LIPC, LMOD1, LMTK2, LNP1, LOXL1, LOXL2, LRFN1, LRFN2, LRP1, LRPPRC, LRRC3C, LRRC58, LRRC59, LRRC7, LRRC8A, LRRK2, LRRTM2, LSM6, LSMEM1, LTB4R2, LUC7L3, LUZP2, LVRN, LY86, LYAR, LYLDT1, LYN, LYPD8, LYRM1, LYRM9, LYST, M1AP, MACO1, MAD2L2, MAGEA3, MAGEA9B, MAGOH, MAGOHB, MAOA, MAP3K11, MAP3K4, MAP3K9, MAP4K3, MAPK3, MARS2, MAST1, MAST2, MAT2B, MATN3, MBD5, MBD6, MBLAC2, MCF2L2, MCFD2, MCTP1, MCUB, MDM4, ME2, MEA1, MED20, MED31, MED9, MEIS2, MEIS3, MEN1, MEPE, METTL15, METTL25B, METTL6, MFAP2, MGST2, MIB1, MICALL2, MID2, MIER1, MIF4GD, MIGA1, MILR1, MINDY1, MINDY2, MLKL, MNS1, MOB3C, MOG, MORN3, MOV10, MOXD1, MPG, MPP3, MPPED2, MRGPRF, MRPL12, MRPL42, MRPS16, MRPS2, MRPS28, MS4A14, MS4A2, MS4A4A, MS4A7, MSH5, MSRB2, MT-ND4L, MT1HL1, MTA2, MTBP, MTHFR, MTIF2, MTMR12, MTMR6, MTMR7, MTMR8, MTMR9, MTSS2, MTUS1, MTX2, MUS81, MXRA8, MYBBP1A, MYH11, MYL9, MYNN, MYOC, N4BP2L2, NAGLU, NAGS, NAV2, NAXE, NBPF6, NCAPD3, NCAPG, NCLN, NCR3LG1, NCS1, NDFIP1, NDUFA2, NDUFAF5, NDUFS6, NDUFV1, NDUFV3, NEURL1B, NEXN, NF1, NFATC2, NFX1, NFYA, NFYB, NGRN, NINJ1, NIT1, NKD2, NKX2-5, NME3, NMI, NNMT, NOC2L, NOL9, NOP14, NOP58, NOS1AP, NOTCH1, NPHP4, NPS, NRAS, NRCAM, NSMCE2, NT5C3A, NT5M, NUDT1, NUDT8, NUDT9, NUMBL, NUP214, NUP35, NUP54, NUSAP1, NUTF2, NVL, NXT2, OAF, ODAD4, OLA1, OLFML2A, OPTC, OR2S2, ORMDL2, OSBPL1A, OSCAR, OTX2, OXCT1, OXLD1, OXSR1, P2RX1, P3H3, PA2G4, PABPC1, PABPC4, PAEP, PAGE1, PAPSS2, PAQR7, PAXBP1, PAXIP1, PBX1, PBX2, PC, PCDH7, PCDHA2, PCDHB16, PCDHB6, PCDHGB1, PCLAF, PCNX3, PCNX4, PCSK5, PCYT1B, PDCD1, PDE1B, PDE4D, PDGFRA, PDK4, PDLIM7, PGBD2, PGPEP1L, PGRMC2, PHB2, PHF11, PHF23, PHKA1, PHOSPHO2, PHYHIPL, PI15, PI4K2A, PIH1D2, PILRA, PIP4K2A, PIR, PITPNA, PLAA, PLCB2, PLEKHA2, PLEKHA3, PLEKHH1, PLIN3, PLIN4, PLK1, PLN, PLOD3, PLTP, PLXDC1, PLXNC1, PM20D2, PNKD, PNOC, PODN, POFUT4, POLE2, POLE4, POLK, POLR1G, POLR3H, POMGNT2, POP1, POPDC1, POSTN, POU4F1, POU5F1, PPFIA3, PPFIBP1, PPIF, PPIL1, PPP1R12A, PPP1R14B, PPP1R14D, PPP1R1A, PPP1R2, PPP1R3B, PPP1R3E, PPP2R5A, PPT2, PPWD1, PQBP1, PRAF2, PRELID1, PRELP, PRF1, PRIM1, PRKAA2, PRKACB, PRKAG2, PRKAR1A, PRKD1, PRKD3, PRKDC, PRKN, PRMT5, PROKR1, PRPF19, PRPF40A, PRR18, PRR3, PRR5, PRR7, PRSS36, PSAT1, PSMA1, PSMB8, PSMC3IP, PSMD1, PSMD3, PSORS1C1, PTBP1, PTBP2, PTDSS1, PTK2, PTK2B, PTOV1, PTPRF, PTX3, PURB, PXDC1, PYCARD, PYGM, PZP, QNG1, QSOX2, R3HDM1, RAB10, RAB11FIP5, RAB30, RAB31, RAB3D, RAB3GAP2, RAB3IL1, RAB4B, RABGAP1L, RABL2A, RAD52, RAD9B, RALBP1, RALGAPA1, RAMP2, RANBP2, RAP1GAP2, RAP2C, RARRES2, RASGRP3, RASGRP4, RASL12, RAVER1, RBBP8, RBFOX2, RBM14-RBM4, RBM4B, RBMS2, RBP5, RCBTB2, RCN3, RCOR2, RCSD1, RDH14, RDX, REEP3, REEP5, REEP6, RETREG1, RFC1, RFLNA, RGCC, RGS9BP, RHBDL2, RHOA, RIBC1, RIC8B, RIMOC1, RIMS3, RIN1, RIOK1, RIPK3, RMDN1, RNF122, RNF125, RNF146, RNF157, RNF180, RNF38, RO60, ROBO4, ROCK2, ROPN1L, RPAIN, RPAP1, RPL13A, RPL14, RPL18, RPL22, RPL23, RPL34, RPL9, RPRD1B, RPS10-NUDT3, RPS11, RPS28, RPS29, RPS9, RPTOR, RPUSD4, RRP12, RRP7A, RSPO4, RTN4RL1, RTP1, RTP4, RUNX2, S100A16, S100A6, SACM1L, SAPCD1, SAR1B, SART1, SBDS, SCAND1, SCARB2, SCD, SCD5, SCO2, SCRIB, SCYL3, SEC13, SEC23B, SEC61G, SELENBP1, SELENOF, SELENON, SELPLG, SEMA4F, SEPSECS, SEPTIN1, SEPTIN11, SERPINB6, SERTM2, SET, SETBP1, SETD1B, SETDB1, SETMAR, SETX, SF3B1, SGMS1, SGSM1, SH3BGRL3, SH3TC1, SHPK, SIGLEC5, SIPA1, SIRPA, SKA3, SLC16A4, SLC16A6, SLC16A9, SLC1A6, SLC22A5, SLC24A3, SLC25A21, SLC25A48, SLC27A3, SLC30A7, SLC39A11, SLC39A2, SLC3A1, SLC41A2, SLC43A2, SLC4A2, SLC66A1, SLC66A2, SLC71A2, SLC9A6, SLC9A8, SLC9A9, SLFN13, SMAGP, SMARCA1, SMARCA4, SMARCC1, SMCHD1, SMG1, SMIM10, SMIM21, SMIM24, SNAPC3, SNAPC5, SNAPIN, SNRNP200, SNRPA1, SNX16, SNX17, SNX21, SNX24, SOCS3, SORBS3, SORCS2, SORT1, SP3, SPAG4, SPARC, SPATA31F1, SPCS2, SPDYA, SPDYE1, SPDYE16, SPIN2A, SPIN3, SPP1, SPSB1, SPSB2, SPTAN1, SPTLC2, SRC, SREK1, SRF, SRPX2, SRRM5, SRSF9, SRXN1, SSBP2, ST6GALNAC6, ST8SIA3, STAC, STAR, STARD10, STAT5A, STAT6, STBD1, STIP1, STK17B, STK3, STKLD1, STMND1, STX18, STX4, STX5, STXBP3, STXBP4, SUFU, SULF1, SULT1A1, SULT1A2, SUN2, SUPT3H, SUSD4, SYDE1, SYNGAP1, SYNM, SYNPO2, SYP, TAB3, TACR2, TADA2B, TAF13, TAF5L, TAF9B, TALDO1, TAOK1, TAS2R38, TASL, TASOR, TASOR2, TBC1D10B, TBC1D25, TBC1D8, TBX20, TBX3, TBXA2R, TCEAL4, TCF12, TCF4, TCTN3, TDO2, TENT5B, TESK2, TET1, TEX13B, TEX38, TFAM, THAP5, THBS3, THOC5, TIA1, TICRR, TIFA, TIGAR, TIMM10, TIMM44, TINAG, TINCR, TIPE1, TJP2, TK2, TLCD4, TLN1, TLN2, TLR2, TLR3, TM7SF3, TMC6, TMED1, TMED8, TMEM106A, TMEM132D, TMEM144, TMEM176B, TMEM179B, TMEM184B, TMEM186, TMEM192, TMEM208, TMEM214, TMEM217, TMEM220, TMEM221, TMEM225B, TMEM229B, TMEM41A, TMEM59, TMIGD2, TMSB15B, TNFAIP8, TNFRSF14, TNFRSF18, TNFRSF1B, TNIP1, TNKS2, TNNI3K, TOB1, TOM1L2, TONSL, TOR1AIP1, TOR4A, TOX2, TP53TG3D, TPBG, TPD52L1, TPPP3, TPRN, TPSG1, TRAF6, TRIAP1, TRIB1, TRIM23, TRIM27, TRIM33, TRIM38, TRIM39, TRIM66, TRIM67, TRIM71, TRIM73, TRIM9, TRIP11, TRIP13, TRMT11, TRMT9B, TRPM2, TSC22D1, TSC22D4, TSPAN15, TSPO, TSPOAP1, TTC7A, TTF2, TTYH3, TUB, TUBGCP4, TWNK, TXNDC9, TXNRD1, TYK2, UACA, UBAP2, UBE2D1, UBE2E3, UBE2G2, UBE2K, UBE2V1, UBL5, UBXN1, UBXN11, UBXN2A, UBXN2B, UCP2, UFL1, ULK2, ULK4, UNC45A, UNC5C, UPF2, UPK3A, UQCR10, URB1, URB2, USP10, USP12, USP13, USP37, USP49, UTP25, VAMP5, VAPA, VASP, VAV1, VAX2, VCX, VEGFB, VEGFC, VEGFD, VIT, VPS13A, VPS13C, VRK2, VTI1B, WARS1, WBP2, WDR13, WDR20, WDR27, WDR43, WDR45, WDR46, WDR6, WDR62, WDR88, WDR89, WDTC1, WNK1, WRNIP1, WWC1, XKR3, XPA, XPNPEP1, XPO7, XPOT, XRN1, XYLB, XYLT2, YIPF6, YRDC, YWHAH, YY1, ZBTB35, ZBTB44, ZC3H6, ZC3HAV1L, ZCCHC10, ZDHHC1, ZDHHC22, ZDHHC5, ZFAND2B, ZFC3H1, ZFP62, ZMYM3, ZMYND15, ZMYND8, ZNF14, ZNF141, ZNF143, ZNF184, ZNF20, ZNF219, ZNF239, ZNF253, ZNF280D, ZNF281, ZNF337, ZNF354B, ZNF384, ZNF385A, ZNF385D, ZNF394, ZNF415, ZNF429, ZNF445, ZNF487, ZNF488, ZNF510, ZNF512B, ZNF549, ZNF551, ZNF554, ZNF558, ZNF571, ZNF581, ZNF584, ZNF587, ZNF596, ZNF611, ZNF620, ZNF623, ZNF630, ZNF638, ZNF672, ZNF695, ZNF7, ZNF707, ZNF728, ZNF729, ZNF732, ZNF738, ZNF774, ZNF782, ZNF8, ZNF829, ZNF837, ZNF841, ZNF85, ZNF98, ZNG1B, ZNHIT1, ZNRF2, ZSCAN23, ZSCAN30, ZSCAN31, ZSCAN5A, ZSCAN9, ZWINT, ZXDB
Column: aging-14-203807-s003.xlsx-Sheet1-Unnamed_6
Caption: m6A modification clusters using the “limma” package and took the intersection (Figure 5A and **Supplementary Table 4**)

Paper: PMC8791212 (part 3 of 10)
